Paper: PMC7291428
Source: Rummagene, which extracts columns of genes from supplementary tables. Genes are given as human symbols even where the study used another organism, and not in the table's order.

Column: 12859_2020_3576_MOESM2_ESM.txt--Granulocytes_ensembl
Caption: by Decon-cell. A within-cohort cross-validation strategy was employed by randomly dividing 89 samples (Fig. **1**)  Additional file 2 : Supplementary Table 1: Ensembl IDs and symbol names of the marker genes selected by Decon-cell for the 34 predictable circulating immune cell proportions
Genes (52): ACP3 ADAMTSL4 ADD2 APOBEC3A ARG1 BEST1 C17orf75 CCDC141 CD302 CFAP92 CLEC7A CRISPLD2 DAPK2 DCDC2 ENAH F2RL1 FAM186A FBXL7 FCAR FGD4 FPR1 FPR2 GRB10 H1-6 HSPBP1 IL1R1 KLHL2 LCA5L LY96 MEGF9 MICA MOSPD2 NLRP12 NTNG2 PJVK POU2AF1 PPP1R3B RAB42 RGS2 ROPN1L S100A9 SDC1 SEMA3B SPAG1 STEAP4 STXBP5 TM6SF1 TMA7B TXN VEGFA VNN2 WFDC2

Column: 12859_2020_3576_MOESM2_ESM.txt--Granulocytes_symbol
Genes (51): ACP3 ADAMTSL4 ADD2 APOBEC3A ARG1 BEST1 C17orf75 CCDC141 CD302 CFAP92 CLEC7A CRISPLD2 DAPK2 DCDC2 ENAH F2RL1 FAM186A FBXL7 FCAR FGD4 FPR1 FPR2 GRB10 H1-6 HSPBP1 IL1R1 KLHL2 LCA5L LY96 MEGF9 MICA MOSPD2 NLRP12 NTNG2 PJVK POU2AF1 PPP1R3B RAB42 RGS2 ROPN1L S100A9 SDC1 SEMA3B SPAG1 STEAP4 STXBP5 TM6SF1 TXN VEGFA VNN2 WFDC2

Column: 12859_2020_3576_MOESM2_ESM.txt--B_cells_CD19_ensembl
Genes (35): ADAM28 BANK1 BCL11A BCL7A BLNK CD180 CD19 CD200 CD22 CD72 CD79A CD79B FCRL1 FCRL2 FCRL5 FCRLA KCNG1 KCNH8 LARGE1 LOC124903372 MS4A1 NIBAN3 OSBPL10 P2RX5 PAX5 PCDH9 PLEKHG1 PMEPA1 PNOC POU2AF1 RASGRP3 SYNPO TCL1A TNFRSF13C VPREB3

Column: 12859_2020_3576_MOESM2_ESM.txt--B_cells_CD19_symbol
Genes (34): ADAM28 BANK1 BCL11A BCL7A BLNK CD180 CD19 CD200 CD22 CD72 CD79A CD79B FCRL1 FCRL2 FCRL5 FCRLA KCNG1 KCNH8 LARGE1 MS4A1 NIBAN3 OSBPL10 P2RX5 PAX5 PCDH9 PLEKHG1 PMEPA1 PNOC POU2AF1 RASGRP3 SYNPO TCL1A TNFRSF13C VPREB3

Column: 12859_2020_3576_MOESM2_ESM.txt--CD8_T_cells_ensembl
Genes (23): AIF1 CD8B CDCA3 CNKSR3 DNASE1L3 FBLN2 FOXM1 GLDC KDM4D LCA5L MCM2 MDH1B NECTIN4 PDCD1 PROB1 PRTFDC1 SACK1D SNX24 STRIP2 SYNC TMA7B TTC23 VEGFA

Column: 12859_2020_3576_MOESM2_ESM.txt--NK_dim_CD56_CD16_ensembl; 12859_2020_3576_MOESM2_ESM.txt--NK_dim_CD56_CD16_symbol
Genes (29): AKR1C3 ARK2C BNC2 BRME1 CHST2 CLIC3 COL13A1 COLQ ERBB2 FEZ1 GFOD1 IL2RB KLRF1 KRT86 LIM2 LINGO2 LRRC43 MLC1 NCAM1 NCR1 NCR3 NLRP7 NMUR1 PDE6G PRF1 PTGDR SH2D1B SPON2 TSPOAP1

Column: 12859_2020_3576_MOESM2_ESM.txt--Monocytes_CD14_ensembl; 12859_2020_3576_MOESM2_ESM.txt--Monocytes_CD14_symbol
Genes (14): ASGR1 ASGR2 C2 COX8A EIF4EBP1 GPBAR1 GPR157 GSTP1 KCNK13 NR3C2 RUFY4 S1PR3 SMCO4 TSPAN18

Column: 12859_2020_3576_MOESM2_ESM.txt--CD45RO-_CD45RA_T_cells_ensembl
Genes (143): ACP3 ADAMTS13 ADCY4 ADD2 AGMAT AJUBA AK5 AP5B1 ARHGEF4 ARMCX2 ASIC1 ATP6V1C2 ATP8A2 AVIL AXIN2 B3GNT9 B4GALT5 BACH2 BEX3 CACHD1 CAMK4 CASP5 CCDC106 CCDC110 CCR7 CD248 CD27 CDRT15 CEACAM1 CHRNE CLEC7A COL6A3 CPPED1 CR2 CYP4F3 DCHS1 ECRG4 EDAR EFNA1 EPHX2 FAM20A FBLN2 FCGR3A FHIT FOXJ1 FPR1 FPR2 FZD4 GAL3ST4 GAMT GIPC3 GLI1 GNAL GP5 GPRASP1 GPX3 HID1 HSPA6 ID3 ITGA6 ITGAX KCNJ15 KCNN1 KDF1 KLF9 KLHL3 LDLRAP1 LEF1 LGMN LMLN LMO7 LPIN3 LRRN3 LZTS3 MAL MAN1C1 MARVELD2 MCTP2 MEST NELL2 NET1 NHSL2 NOG NPAS2 NRCAM NTNG2 OGFOD2 PASK PDE9A PJVK PKIA PLEKHG4 PLLP PRG4 PRKAR1B PRKCA PRRT1 PSD PSMB11 PTGFRN RAI2 RCAN3 RETREG1 RGCC RGS2 RNF207 ROPN1L RPLP2 RPS26 RPS6KL1 S100A3 SALL2 SERPINE2 SFRP5 SH3YL1 SIRPG SLC16A10 SLC22A17 SLC31A2 SLC7A4 SMARCA1 SMN1 SNPH SPEG STX1B TAF4B TBXA2R TCEA3 TLE2 TMEM25 TMIE TMPRSS9 TNFSF14 TRABD2A TRIB1 TSPAN2 TXN VSIG1 XKRX YPEL1 ZC3H12B ZMYND15 ZNF662

Column: 12859_2020_3576_MOESM2_ESM.txt--CD45RO-_CD45RA_T_cells_symbol
Genes (145): ACP3 ADAMTS13 ADCY4 ADD2 AGMAT AJUBA AK5 AP5B1 ARHGEF4 ARMCX2 ASIC1 ATP6V1C2 ATP8A2 AVIL AXIN2 B3GNT9 B4GALT5 BACH2 BEX3 CACHD1 CAMK4 CASP5 CCDC106 CCDC110 CCR7 CD248 CD27 CDRT15 CEACAM1 CHRNE CLEC7A COL6A3 CPPED1 CR2 CYP4F3 DCHS1 ECRG4 EDAR EFNA1 EPHX2 FAM20A FBLN2 FCGR3A FHIT FOXJ1 FPR1 FPR2 FZD4 GAL3ST4 GAMT GIPC3 GLI1 GNAL GP5 GPRASP1 GPX3 HID1 HSPA6 ID3 ITGA6 ITGAX KCNJ15 KDF1 KLF9 KLHL3 LDLRAP1 LEF1 LGMN LMLN LMO7 LPIN3 LRRN3 LZTS3 MAL MAN1C1 MARVELD2 MCTP2 MEST MMP28 NELL2 NET1 NHSL2 NOG NPAS2 NRCAM NTNG2 OGFOD2 PASK PDE9A PJVK PKIA PLEKHG4 PLLP PRG4 PRKAR1B PRKCA PRRT1 PSD PSMB11 PTGFRN RAI2 RCAN3 RETREG1 RGCC RGS2 RNF207 ROPN1L RPLP2 RPS26 RPS6KL1 S100A3 SALL2 SERPINE2 SFRP5 SH3YL1 SIRPG SLC16A10 SLC22A17 SLC31A2 SLC7A4 SMARCA1 SMN1 SNPH SPEG SSTR3 STX1B TAF4B TBC1D16 TBXA2R TCEA3 TLE2 TMEM25 TMIE TMPRSS9 TNFSF14 TRABD2A TRIB1 TSPAN2 TXN VSIG1 XKRX YPEL1 ZC3H12B ZMYND15 ZNF662

Column: 12859_2020_3576_MOESM2_ESM.txt--NA_ensembl
Genes (32): ABCB9 ADAMTS13 AK5 ATG9B B4GALT5 CEACAM1 DNPH1 ECRG4 FN3K FOSL2 FOXP3 FZD4 GPA33 HID1 ID3 IL23A KIAA0825 LEF1 MAL PDE4B PDE9A PLEKHB1 RCAN3 RGCC SARDH SH3YL1 SNX10 SPAG8 STX11 STX1B TMEM121 VSIG1

Column: 12859_2020_3576_MOESM2_ESM.txt--NA_symbol
Genes (33): ABCB9 ADAMTS13 AK5 ATG9B B4GALT5 C2orf81 CEACAM1 DNPH1 ECRG4 FN3K FOSL2 FOXP3 FZD4 GPA33 HID1 ID3 IL23A KIAA0825 LEF1 MAL PDE4B PDE9A PLEKHB1 RCAN3 RGCC SARDH SH3YL1 SNX10 SPAG8 STX11 STX1B TMEM121 VSIG1

Column: 12859_2020_3576_MOESM2_ESM.txt--CD4_Naive_CD45RA_CD27_ensembl
Genes (33): ADTRP AK5 CCDC110 CCR7 DBNDD1 EDAR EPHX2 FHIT HID1 ID3 ITGA6 LEF1 LMO7 MAL MAN1C1 NET1 NOG NTNG2 OR52P1 PDE9A PRKAR1B PRKCA PRRT1 RCAN3 RGCC RGMB ROPN1L RPS6KL1 TCEA3 TLE2 TMEM44 TMIE TRABD2A

Column: 12859_2020_3576_MOESM2_ESM.txt--CD4_Naive_CD45RA_CD27_symbol
Genes (34): ADTRP AK5 CCDC110 CCR7 DBNDD1 EDAR EPHX2 FHIT HID1 ID3 ITGA6 LEF1 LMO7 MAL MAN1C1 MMP28 NET1 NOG NTNG2 OR52P1 PDE9A PRKAR1B PRKCA PRRT1 RCAN3 RGCC RGMB ROPN1L RPS6KL1 TCEA3 TLE2 TMEM44 TMIE TRABD2A

Column: 12859_2020_3576_MOESM2_ESM.txt--CD4_Naive_CD45RO-_CD27_ensembl; 12859_2020_3576_MOESM2_ESM.txt--CD4_Naive_CD45RO-_CD27_symbol
Genes (9): ADTRP ID3 LEF1 MAN1C1 NET1 PDE9A PRRT1 RPS6KL1 TCEA3

Column: 12859_2020_3576_MOESM2_ESM.txt--Intermediate_monocytes_CD14_CD16_ensembl; 12859_2020_3576_MOESM2_ESM.txt--Intermediate_monocytes_CD14_CD16_symbol
Genes (25): CHST2 CMKLR1 COLGALT2 COPZ2 CX3CR1 DTHD1 DUSP5 ENPP5 FEZ1 IL2RB LYNX1 MRAS MS4A7 MTHFS NCR1 NEURL1 NR4A1 PDGFD PRR5L RET RHOC RORB TCF7L2 TTC38 XCL1

Column: 12859_2020_3576_MOESM2_ESM.txt--CD8_EM_CD45RA-_CD27-_ensembl
Genes (12): ASCL2 CD8A FCRL6 GAL3ST2 GLB1L2 GZMH KIF19 LAG3 PPP1R14C RTP5 TTC9 ZNF683

Column: 12859_2020_3576_MOESM2_ESM.txt--CD8_EM_CD45RA-_CD27-_symbol
Genes (11): ASCL2 CD8A FCRL6 GAL3ST2 GLB1L2 GZMH KIF19 LAG3 PPP1R14C TTC9 ZNF683

Column: 12859_2020_3576_MOESM2_ESM.txt--CD8_Naive_CD45RO-_CD27_ensembl; 12859_2020_3576_MOESM2_ESM.txt--CD8_Naive_CD45RO-_CD27_symbol
Genes (7): CD248 EVPL FAM20A FBLN2 NELL2 PTK7 SPEG

Column: 12859_2020_3576_MOESM2_ESM.txt--IgD-_IgM-_ensembl; 12859_2020_3576_MOESM2_ESM.txt--IgD-_IgM-_symbol
Genes (7): COCH FA2H GATM MARK1 P2RX5 PARM1 SAGE1

Column: 12859_2020_3576_MOESM2_ESM.txt--Memory_B_cells_IgD_IgM_CD27_ensembl; 12859_2020_3576_MOESM2_ESM.txt--Memory_B_cells_IgD_IgM_CD27_symbol
Genes (20): ANXA3 BCL11A CAPN14 CD19 CPXM1 FCRLA GDF7 GPM6A JADE3 LAMA5 MMP11 MOB3B NXPH4 OSBPL10 PLEKHG1 SNAP25 TMEM132A TNFRSF13C WNT16 ZNF860

Column: 12859_2020_3576_MOESM2_ESM.txt--CD24_CD38_ensembl; 12859_2020_3576_MOESM2_ESM.txt--CD24_CD38_symbol
Genes (14): ANXA3 CD72 DSP KCNH8 KRT9 LAMC1 NIBAN3 P2RX5 PAX5 PRICKLE2 PTPRK SEMA5B TNFRSF13C UPK1A

Column: 12859_2020_3576_MOESM2_ESM.txt--CD24_CD38_CD27_IgM_ensembl; 12859_2020_3576_MOESM2_ESM.txt--CD24_CD38_CD27_IgM_symbol
Genes (16): ANXA3 BCL11A BLK CAPN14 FCRLA GDF7 GPM6A JADE3 LAMA5 MMP11 NXPH4 OSBPL10 PLEKHG1 SNAP25 WNT16 ZNF860

Column: 12859_2020_3576_MOESM2_ESM.txt--IgM-_ensembl; 12859_2020_3576_MOESM2_ESM.txt--IgM-_symbol
Genes (6): COCH GATM KCNH8 KRT9 P2RX5 TNFRSF13C

Column: 12859_2020_3576_MOESM2_ESM.txt--Natural_effector_CD24_CD38_IgD_IgM_ensembl; 12859_2020_3576_MOESM2_ESM.txt--Natural_effector_CD24_CD38_IgD_IgM_symbol
Genes (13): BCL11A FCRLA GDF7 JADE3 LAMA5 MMP11 NXPH4 OSBPL10 PLEKHG1 SNAP25 TNFRSF13C WNT16 ZNF860

Column: 12859_2020_3576_MOESM2_ESM.txt--NK_cells_CD3-_CD56_ensembl; 12859_2020_3576_MOESM2_ESM.txt--NK_cells_CD3-_CD56_symbol
Genes (22): AKR1C3 ARK2C BNC2 CHST2 CLIC3 COL13A1 COLQ ERBB2 FEZ1 IL2RB KLRF1 LIM2 LINGO2 LRRC43 MLC1 NCAM1 NMUR1 PDE6G PRF1 PTGDR SH2D1B SPON2

Column: 12859_2020_3576_MOESM2_ESM.txt--IgD_CD5_ensembl; 12859_2020_3576_MOESM2_ESM.txt--IgD_CD5_symbol
Genes (5): CD72 KRT9 LAMA5 LAMC1 PAX5

Column: 12859_2020_3576_MOESM2_ESM.txt--Prol_CD4_Tconv_ensembl
Genes (76): ADGRG3 AEBP1 AGMAT ANKRD13B B3GAT1 B4GALT5 C22orf15 CACNG1 CCDC106 CD27 CDH2 CDHR4 CDK11A CFAP92 CHCHD10 CMTM8 CNTNAP3 CR2 DNAI1 DTX1 EFNA1 ENTREP2 EPHX2 FAM20A FCGR3A FCGR3B FCRL5 FOSL2 FZD4 GIPC3 GK GK3 GLB1L2 GPA33 GRB7 HYCC2 ID3 IL36A IQUB KRT18 LBH LGMN LIPN LMO7 LYNX1 MORC1 MTUS1 MYADM NME8 NOG OSMR PDE7B PDE9A PFN2 PJVK PNMA3 POU2AF1 POU5F1B PRKAR1B PRRG4 PTGFRN RBMS3 SLC1A7 SLC7A8 STX11 SYNPO SYT11 TBXA2R TEX22 TM4SF19 TMEM37 TSPAN2 VNN2 ZBTB32 ZMYND15 ZPBP2

Column: 12859_2020_3576_MOESM2_ESM.txt--Prol_CD4_Tconv_symbol
Genes (78): ADGRG3 AEBP1 AGMAT ANKRD13B B3GAT1 B4GALT5 C22orf15 CACNG1 CCDC106 CD27 CDH2 CDHR4 CDK11A CFAP92 CHCHD10 CMTM8 CNTNAP3 CR2 DNAI1 DTX1 EFNA1 ENTREP2 EPHX2 FAM20A FCGR3A FCGR3B FCRL5 FOSL2 FZD4 GIPC3 GK GK3 GLB1L2 GPA33 GRB7 HYCC2 ID3 IL36A IQUB KRT18 LBH LGMN LIPN LMO7 LYNX1 MMP28 MORC1 MTUS1 MYADM NME8 NOG OSMR PDE7B PDE9A PFN2 PJVK PNMA3 POU2AF1 POU5F1B PRKAR1B PRRG4 PTGFRN RBMS3 SLC1A7 SLC7A8 STX11 SYNPO SYT11 TBXA2R TEX22 TM4SF19 TMEM37 TSEN34 TSPAN2 VNN2 ZBTB32 ZMYND15 ZPBP2

Column: 12859_2020_3576_MOESM2_ESM.txt--Treg_HLA-DR_ensembl
Genes (44): ACOT7 ATAD2 AURKA AURKB CASP7 CCNB1 CCNF CDC6 CDCA3 CDCA8 CHEK1 DHFR ESPL1 EZH2 FANCI FEN1 FOXM1 GINS4 GMNN GTSE1 KIF11 KIF23 KIF2C MCM2 MCM4 MTFR2 NDC80 NUF2 NUSAP1 PITX1 PKMYT1 PLK1 PLK4 POU6F1 PRC1 PRR11 SHCBP1 SMC2 SPAG5 SPATA3 STMN1 TOP2A TROAP WDHD1

Column: 12859_2020_3576_MOESM2_ESM.txt--Treg_HLA-DR_symbol
Genes (46): ACOT7 ATAD2 AURKA AURKB CASP7 CCNB1 CCNF CDC6 CDCA3 CDCA8 CHEK1 DHFR ESPL1 EZH2 FANCI FEN1 FOXM1 GINS4 GMNN GTSE1 H3C7 KIF11 KIF23 KIF2C MCM2 MCM4 MTFR2 NDC80 NUF2 NUSAP1 PITX1 PKMYT1 PLK1 PLK4 POU6F1 PRC1 PRR11 SHCBP1 SMC2 SPAG5 SPATA3 STMN1 TOP2A TROAP UHRF1 WDHD1
